Paper: PMC5685889
Source: Rummagene, which extracts columns of genes from supplementary tables. Genes are given as human symbols even where the study used another organism, and not in the table's order.

Column: v1.xml-Table_1-Chemokine_Receptor
Genes (8): CCR2, CCR5, CCR6, CCR7, CCR9, CXCR3, CXCR4, CXCR6
